Paper: PMC8346206
Source: Rummagene, which extracts columns of genes from supplementary tables. Genes are given as human symbols even where the study used another organism, and not in the table's order.

Column: fimmu-12-709466.nxml--Ensembl_Gene_ID
Caption: the top 50 DE protein-coding genes, defined as the highest absolute log2FC values, ( **Table 2**)  Top 50 Induced GenesTNFSF9EREGDUSP2DYRK3CXCL8IL2RAICAM1ANKK1BIRC3RBKSCSF1SLC2A6BCL2A1NIPAL4CXCL2PTGS2IL6IRF4IL1AAREGSLAMF7CXCL5GPR132EHFIL1RN
Genes (25): TNF, IFNL3, CXCL3, CSF3, TNFAIP6, CCL20, CCL3L3, CCR7, TNFRSF9, SLAMF1, IFNL1, G0S2, IFNL2, SPRR2A, CCL4L2, CCL3, TRAF1, CXCL1, TNIP3, IL1B, IL10, IL23A, RND1, CSF2, CCL4

Column: fimmu-12-709466.nxml--gene_name
Genes (25): TRAF1, CCL4, IL23A, TNFAIP6, CXCL3, IFNL1, TNFRSF9, TNF, CSF2, IFNL2, CCL3L1, IL1B, G0S2, RND1, SPRR2A, CCL20, SLAMF1, CCL4L2, IL10, CCR7, TNIP3, IFNL3, CCL3, CSF3, CXCL1

Column: fimmu-12-709466.nxml--Ensembl_Gene_ID_1; fimmu-12-709466.nxml--gene_name_1
Genes (25): CXCL5, RBKS, GPR132, DUSP2, IL6, SLC2A6, BCL2A1, AREG, ICAM1, PTGS2, SLAMF7, CXCL2, TNFSF9, IL1RN, DYRK3, ANKK1, EREG, IRF4, NIPAL4, IL1A, BIRC3, EHF, CSF1, CXCL8, IL2RA

Column: Table_4.docx-0-Genes_associated_with_preterm_birth_infections_of_the_fetal_placental_unit
Caption: Click here for additional data file
Genes (22): PLAUR, CCL2, NFKBIA, MMP9, GJB2, TLR2, F3, PTGER2, IL6R, IL18, NFKB1, NFKBIB, TAP1, IL1A, CSF3, IL1RN, NFKB2, NFKBIE, PLAU, CSF2, PTGER4, MMP7
